Paper: PMC12440422
Gene lists read by software from the paper's tables and supplementary files (Rummagene). Names were converted to human gene symbols, whatever the organism studied; row order is not kept.

Column: medi-104-e44525-s001.xlsx-Table_S1-Unnamed_2
Genes (25): DLD, SLC25A33, LYRM7, TARS2, MRPS21, HEBP1, LIAS, STYXL1, ARG2, VARS2, PPIF, PNKD, CCDC127, CBR3, MCCD1, AMACR, MDH2, LYRM4, NDUFS5, MSRA, DMPK, HIBADH, PRELID1, PMPCB, RAB24

Column: medi-104-e44525-s001.xlsx-Table_S3-Unnamed_1
Genes (10): MTO1, NIPSNAP1, LIAS, PNKD, ALDH5A1, SDHA, TARS2, FTH1, HEBP1, BCAT2

Column: medi-104-e44525-s001.xlsx-Table_S5-Unnamed_20; medi-104-e44525-s001.xlsx-Table_S5-Unnamed_27
Genes (5): SDSL, ETFA, SPHK2, MTHFS, HIBCH

Column: medi-104-e44525-s001.xlsx-Table_S6-Unnamed_25
Genes (164): TEPSIN, PXDN, DUSP28, FAH, VPS26A, SVEP1, IL6R, NEO1, IGFALS, IRAG1, PSMB4, SPHK2, REN, ETFA, TNFRSF6B, GSTA1, HABP4, CABLES2, APOH, SERPINA1, HGFAC, IL17RA, SMOC2, GCKR, SULT2A1, SDSL, UBASH3B, COL6A1, LMAN2L, PLXNA4, B4GALT1, HAPLN4, ACVRL1, PSMB1, CTSB, ITIH4, FKBP4, CROT, EBI3, MLN, ASGR1, PYGL, ELANE, HSD17B14, MYDGF, SH2D1A, LRIG3, CARD9, CPQ, CD36, LGALS4, LRPAP1, ESAM, ARHGAP25, TIMP4, HIBCH, GPNMB, LARGE1, PNKP, GFRA2, MICB, PSAPL1, C1QTNF3, NRP1, CD5L, AIF1, MTHFS, XXYLT1, CBR3, CXCL11, C1GALT1C1, SBDS, MAPK3, EVA1C, ACP5, RRAS2, RSPO3, CD58, GSTT2B, FGFR3, NPPB, CD200R1, EPHA1, SHMT1, MYO6, EFEMP1, FLRT2, ENPP7, TAGLN, ANTXR2, TMEM9, ERAP1, NRXN3, LBP, ANG, ENTPD1, WIF1, FKBP1B, MMP10, OBP2B, NUDCD3, SPINT3, HTRA1, FTCD, NID2, PGLYRP3, COL11A2, ACBD7, PCSK1, EMILIN3, TAPBPL, PNLIPRP1, TIMD4, ADH4, HSP90B1, MYBPC1, PTGFRN, UNC5D, FCRL1, ARSK, SYT11, B3GALT6, PLA2R1, CRAT, EPHA2, ECM1, NPTXR, LAG3, GLTPD2, PDCD1LG2, HP, IFNAR1, PCOLCE, PLTP, SERPINF2, FUT3, CHRDL1, APOL3, ACP1, GBP2, MVD, SLAMF7, ANGPTL1, GPCPD1, CRHBP, CTSO, QPCTL, SOD3, NME4, PRPSAP2, RFK, CETN3, GUCA2B, ADGRF5, APOBEC3G, CTSS, CPB1, GSS, FCRL3, APOE, CBL, POR, SERPINA5, FCRL4
